Paper: PMC11941833
Gene lists read by software from the paper's tables and supplementary files (Rummagene). Names were converted to human gene symbols, whatever the organism studied; row order is not kept.

Column: genes-16-00342.nxml-Table_1-Locus
Genes (5): HLA-B, HLA-DRB1, HLA-A, HLA-C, HLA-DQB1
